Paper: PMC12213462
Source: Rummagene, which extracts columns of genes from supplementary tables. Genes are given as human symbols even where the study used another organism, and not in the table's order.

Column: Table1.docx-0-IL-36_relate_genes_list
Genes (11): AP1S3 CARD14 ELANE IL1A IL1RAP IL36A IL36B IL36G IL36R IL36RN TNF

Column: Table1.docx-0-IL-36_relate_genes_list_1
Genes (11): C1orf141 IL17A IL38 LCE3B LCE3C MYD88 NEU1 SELE SERPINA3 TNIP1 TNXB

Column: Table1.docx-0-IL-36_relate_genes_list_2
Genes (11): AGER BAG6 CD276 IL1RN OTUB1 RNF125 SARM1 SLC44A4 STAMBP USP2 VTN

Column: Table1.docx-0-IL-36_relate_genes_list_3
Genes (10): CAMP FKBPL IRAK1 NFKB1 PGLYRP2 PRRT1 PTX3 S100A7 TOLLIP TRAF6
